Source: Rummagene, which extracts columns of genes from supplementary tables. Genes are given as human symbols even where the study used another organism, and not in the table's order.

Genes (6): ATG5, MAP1LC3A, ATG7, BCL2, PPIF, GAPDH
Column: 41598_2025_Article_33774.nxml-Table_1-Antibodies

Paper: PMC12852878
